Paper: PMC3965507
Source: Rummagene, which extracts columns of genes from supplementary tables. Genes are given as human symbols even where the study used another organism, and not in the table's order.

Column: pone.0092966.s008.docx-0-Gene
Caption: sequence database to ensure specificity for the corresponding gene. Primer sequences are provided in **Table S1**  qPRR primer list.(DOCX)  Click here for additional data file
Genes (15): GAPDH CEBPA CPT1A SOCS3 SCD EHHADH CD36 CLOCK HMBS CRY1 LIPE PER2 FAS DGAT2 BMAL1
